Paper: PMC13779571
Gene lists read by software from the paper's tables and supplementary files (Rummagene). Names were converted to human gene symbols, whatever the organism studied; row order is not kept.

Column: v1.xml-TABLE_2-Protein
Genes (6): CDKN1A PTGS2 SERPINE1 MDM2 STAT3 SQSTM1

Column: JCMM-30-e71464-s001.docx-1-Gene
Genes (7): PTGS2 SERPINE1 MDM2 STAT3 CDKN1A SQSTM1 ITGAM
